Paper: PMC5513427
Source: Rummagene, which extracts columns of genes from supplementary tables. Genes are given as human symbols even where the study used another organism, and not in the table's order.

Column: pone.0180659.s002.xlsx-relaxed-Unnamed_3
Caption: matched normal colon [66] for TE-initiated transcripts and the full results are shown in **S2 Table**  Master list of TE-initiated chimeric transcripts.(XLSX)  Click here for additional data file
Genes (2242): AAK1 AAMDC AARD ABCA5 ABCB7 ABCC1 ABCC10 ABCC2 ABCC3 ABHD10 ABHD18 ABHD8 ABR ACACB ACADSB ACAP1 ACAT1 ACCS ACE2 ACER3 ACOT2 ACOX2 ACOX3 ACP3 ACSBG2 ACSL5 ACTL8 ACTR2 ACTR3 ACTR3B ACTR3C ACTRT3 ACY1 ADA ADA2 ADAM28 ADAMTS13 ADAMTS15 ADAMTS2 ADAMTSL5 ADAT1 ADCK2 ADCY7 ADCY9 ADGRB2 ADGRG1 ADGRG3 ADGRG5 ADH1C ADPRS ADSL AFF1 AFG2A AFG2B AFTPH AGBL5 AGFG2 AGGF1 AHDC1 AHRR AIRIM AK3 AK5 AKAP9 AKNA AKR1C1 AKR1C2 AKR7A2 AKTIP ALDH16A1 ALDH1L1 ALDH2 ALDH5A1 ALG10 ALG10B ALG14 ALOX12 ALPL ALPP ALS2 ALS2CL AMACR AMBRA1 ANAPC10 ANAPC16 ANAPC5 ANAPC7 ANK2 ANKDD1A ANKEF1 ANKFY1 ANKIB1 ANKMY1 ANKRA2 ANKRD10 ANKRD13D ANKRD16 ANKRD30B ANO10 ANXA11 ANXA2 AP1AR AP3M2 AP3S1 AP4B1 AP5B1 APOBEC3A_B APOBEC3D APOC1 APOL1 APOL2 APOO APPL2 APTX AQP12A ARAF ARFIP1 ARFIP2 ARHGAP15 ARHGAP27 ARHGAP33 ARHGEF10 ARHGEF10L ARHGEF15 ARHGEF26 ARHGEF37 ARHGEF5 ARHGEF9 ARID3A ARIH2 ARL14EPL ARL15 ARMC5 ARMC6 ARNT ARRDC2 ARRDC3 ARRDC4 ARSJ ASAP2 ASAP3 ASB16 ASGR1 ATAD1 ATAD5 ATF1 ATF6B ATF7IP2 ATG10 ATG13 ATG16L2 ATG4B ATG7 ATP1A3 ATP2C1 ATP2C2 ATP5F1D ATP5PB ATP6V0A2 ATP6V1A ATP9A ATPAF2 ATXN2 ATXN3 AURKA AZIN2 B3GALT5 B3GAT3 B3GNT3 B3GNT6 B9D1 BAAT BABAM1 BAG6 BAIAP2L2 BAZ2B BBS1 BBS12 BBS9 BCAM BCAR3 BCL2L14 BCL3 BCL7C BDH2 BDKRB1 BDP1 BICC1 BLK BLTP1 BMAL1 BMERB1 BMP8A BMPR1B BMX BORCS5 BPHL BPNT1 BRAT1 BRD3 BRINP1 BSG BTBD19 BTBD2 BTBD7 BTBD9 BTN2A1 BTN2A2 BTNL3 BUB1 BUD23 C10orf88 C10orf95 C11orf21 C15orf61 C19orf38 C1GALT1 C1QTNF9 C1RL C1orf21 C1orf50 C2 C4BPA C5orf22 C9orf72 CA12 CA5B CA7 CAB39 CAB39L CACNA1C CACNB2 CACYBP CAD CAMK2G CAMLG CAMSAP2 CAMTA1 CANX CAPN1 CAPN10 CAPN12 CAPN2 CAPN3 CAPN8 CAPN9 CAPRIN1 CAPRIN2 CAPS CARD14 CARD8 CASP10 CASP8 CATSPER2 CBFB CBLC CBLL1 CBR3 CBR4 CBS CBX3 CBX7 CBY1 CCDC125 CCDC127 CCDC136 CCDC14 CCDC146 CCDC18 CCDC186 CCDC59 CCDC61 CCDC82 CCDC88B CCDC91 CCL20 CCL24 CCNF CCNP CCP110 CCPG1 CCR5 CCS CD101 CD22 CD27 CD320 CD40 CD53 CD70 CD81 CD82 CDADC1 CDAN1 CDC25B CDC37L1 CDC42 CDC42BPG CDC73 CDCA7 CDH3 CDK10 CDK12 CDK16 CDK18 CDK5RAP1 CDK5RAP3 CDKL1 CDKL2 CDR2 CDYL CEACAM19 CEACAM21 CEACAM7 CEL CELA3B CEMIP CENATAC CENPE CENPH CENPI CENPK CENPM CEP112 CEP162 CEP250 CEP295 CEP43 CEP44 CEP57L1 CEP85 CERS4 CERS5 CES3 CFAP157 CFAP70 CFLAR CFTR CGN CHCHD5 CHD9 CHDH CHEK1 CHID1 CHL1 CHMP7 CHN2 CHPF2 CHRAC1 CHRM2 CHRM3 CHRNA5 CIDEC CIITA CIRBP CIZ1 CLBA1 CLCN5 CLDN10 CLDN14 CLDN4 CLEC2L CLK3 CLN5 CLOCK CLTC CMBL CMKLR1 CMPK2 CMTM8 CMTR1 CNGA1 CNKSR1 CNNM2 CNNM3 CNOT10 CNOT11 CNOT4 CNOT6 CNOT9 CNPY3 CNTRL COA1 COG3 COG6 COG7 COL15A1 COL16A1 COL4A2 COL6A2 COMMD1 COMMD10 COMMD5 COQ10B COQ3 COQ4 COQ5 COQ7 CORO2A COX6A1 COX6C COXFA4L3 CPED1 CPNE5 CPNE8 CPS1 CRACD CRACR2A CRADD CREB3L1 CREM CRIPT CRLF3 CROCC CROT CRY2 CSGALNACT2 CSK CSPP1 CSRNP1 CTNNA3 CTNNBIP1 CTSO CTTN CTTNBP2 CWC25 CXCL2 CXCR2 CYB5R5 CYCS CYFIP2 CYP20A1 CYP2B6 CYP2C18 CYP2E1 CYP2R1 CYP4F12 CYP4F3 CYP4X1 CYRIB CYSRT1 CYTH4 DAB2 DAG1 DBT DCAF16 DCN DCTN6 DCTPP1 DCUN1D4 DDIAS DDIT3 DDX10 DDX27 DDX55 DECR2 DEF6 DEF8 DELE1 DENND2B DENND3 DENND6A DENND6B DENR DET1 DFFB DGKQ DGLUCY DHODH DHRS12 DHRS2 DHRS7B DHX30 DHX34 DHX36 DIP2A DIS3L DIXDC1 DKK3 DLAT DLEC1 DLG1 DLGAP1 DLGAP5 DMAC2L DMAP1 DMPK DNAAF2 DNAH1 DNAJA4 DNAJB6 DNAJC15 DNAJC18 DNAJC2 DNAJC22 DNAJC4 DNAJC5 DNAL1 DNASE1 DNHD1 DNM2 DNMT1 DNPEP DOCK5 DOCK8 DOP1A DORIP1 DPH7 DPM3 DPP3 DQX1 DRC10 DRC3 DRC4 DRC9 DSCAML1 DTNA DTNB DTNBP1 DTWD1 DUOX1 DUSP11 DUSP12 DUSP16 DUSP21 DYDC2 DYM DYNC2I1 DYNLL1 DYSF EAF1 EBP ECE1 ECHDC2 EDN1 EEF1E1 EEFSEC EEIG2 EFCAB11 EFHC2 EFNA1 EFR3A EHD4 EIF2A EIF2B5 EIF2S2 EIF4E EIF5 ELF2 ELK4 ELMOD3 ELN ELOC ELOVL5 ELOVL7 EML4 EML6 EMSY ENAH ENTPD3 ENTPD7 ENTREP3 EP300 EPB41L1 EPB41L5 EPC1 EPCAM EPDR1 EPHB6 EPHX1 EPHX2 EPN1 EPN2 EPN3 EPS15L1 ERAP1 ERBB3 ERC1 ERCC4 ERCC6L2 ERICH1 ERMARD ERN2 ERVMER34-1 ESPL1 ESRP1 ESYT2 ETFA ETFBKMT ETV7 EVA1A EVL EXD2 EXD3 EXOC3L4 EXOC5 EXOSC4 EXOSC7 EYA3 EYS F12 FAABTP FAAH FAAH2 FAHD2A FAIM2 FAM107B FAM110D FAM111B FAM114A2 FAM120AOS FAM120B FAM120C FAM133B FAM13A FAM149B1 FAM168A FAM168B FAM177A1 FAM177B FAM193A FAM221A FAM222B FAM228B FAM241A FAM3A FAM91A1 FANCE FANK1 FARP2 FARSA FARSB FBLIM1 FBXL13 FBXL19 FBXO22 FBXO25 FBXO31 FBXO4 FBXO42 FBXO9 FBXW2 FBXW7 FCAMR FCGR2A FCHSD2 FCSK FDFT1 FDPS FER FER1L6 FERMT1 FGD2 FGD4 FGF13 FGGY FGL1 FHIT FIGNL1 FIZ1 FKBP10 FKTN FLAD1 FLT4 FLVCR2 FLYWCH1 FLYWCH2 FMN1 FMNL1 FNDC3A FNDC3B FOCAD FOSL2 FOXN2 FPR1 FPR2 FPR3 FREM1 FRG1 FRMD6 FRRS1 FSIP1 FTSJ1 FUT2 FUT3 FXYD3 FZR1 G2E3 GABPA GABRA4 GAL3ST2 GALK2 GALNS GALNT10 GALNT8 GALNTL6 GAPT GAPVD1 GARNL3 GAS2 GAS2L3 GATAD1 GATAD2A GATD1 GATM GBA3 GBP5 GBP7 GCC2 GCN1 GCNT3 GDPGP1 GEMIN7 GFER GFOD2 GGT7 GHDC GIGYF2 GIPC1 GIPC2 GIT2 GK GLB1L2 GLCE GLDN GLE1 GLIS3 GLMN GLRA2 GLRX3 GLTPD2 GLYATL1 GMFG GNAI2 GNPTG GOLGA3 GOLGA4 GOLGA5 GOLGB1 GOLM1 GOLT1A GORAB GPATCH3 GPD2 GPN1 GPR107 GPR132 GPR157 GPR158 GPR161 GPR35 GPR55 GPRC5C GPRIN2 GPSM2 GRAMD1A GRB10 GRHPR GRIN3A GRIP1 GRWD1 GSDMD GSTA4 GSTM4 GTF2F2 GTF2H1 GTF3C2 GTF3C6 GTPBP3 GTSE1 GUCY2C H6PD HAPSTR1 HAUS2 HAUS7 HAVCR1 HCST HDAC6 HDAC8 HELQ HEPH HEXIM2 HEYL HGSNAT HHLA2 HIBADH HIF1A HIGD1A HINFP HIPK1 HKDC1 HLA-F HM13 HMGCR HMGXB3 HNF1B HNF4A HNRNPL HOOK2 HPRT1 HPS4 HPS5 HRH1 HSBP1L1 HSD17B1 HSD17B12 HSD17B7 HSF2BP HSH2D HSP90AB1 HSPA4 HSPB8 HTR1D HUNK HYKK IDUA IFI44 IFIT5 IFNLR1 IFT140 IGFL3 IGHMBP2 IGLL5 IGSF23 IGSF5 IK IKBKB IL10RA IL11RA IL12RB1 IL15RA IL17B IL17RC IL1B IL1R2 IL1RAP IL1RN IL22RA1 IL2RA IL31RA IL33 IL34 IL4R IL6ST IL7 ILF3 IMMP1L IMPDH1 INAVA INF2 ING5 INPP1 INPP4A INPP4B INSR INTS10 INTS13 INTU IPCEF1 IQGAP2 IQUB IRAG1 IRAK4 IREB2 ISG20 ISLR ITFG2 ITGA6 ITGA9 ITGAL ITGAM ITGB7 ITPA ITPKA IWS1 JAM2 KALRN KANK1 KANSL1L KAT7 KAT8 KATNB1 KAZALD1 KCNB1 KCNE3 KCNG1 KCNIP4 KCNJ14 KCNK1 KCNK10 KCNK5 KCNK6 KCNMA1 KCNMB2 KCTD13 KCTD5 KDM3B KDM4C KDM6A KDM8 KDSR KHDRBS1 KIAA0319L KIAA0513 KIAA0825 KIAA1217 KIAA1671 KIF12 KIF13A KIF15 KIF1B KIN KLC2 KLC4 KLHDC4 KLHL24 KLHL28 KLHL42 KLK11 KLRC4-KLRK1 KLRD1 KMT2A KMT2B KMT2E KMT5C KNL1 KNTC1 KPNA1 KRABD5 KRTAP5-2 KTN1 KXD1 L1TD1 L2HGDH L3HYPDH L3MBTL3 LAMA1 LAMA2 LAMB3 LARGE2 LARP4 LAT2 LATS1 LBP LDB1 LEMD3 LENG8 LEPROTL1 LETMD1 LGALS4 LGI4 LGR5 LHFPL3 LHPP LIF LIG4 LILRB1 LILRB5 LIN9 LINC02210-CRHR1 LINS1 LIPC LIPE LIPT1 LLGL2 LMBRD1 LMF1 LNPEP LOXL2 LPAR1 LPCAT2 LPP LPXN LRBA LRFN1 LRG1 LRIG2 LRP11 LRP4 LRP8 LRR1 LRRC27 LRRC37B LRRC56 LRRC57 LRRC75A LRRC8A LRRC8E LRRFIP1 LRRK1 LRRK2 LSM14A LSM3 LSMEM1 LTB4R LTO1 LTV1 LUC7L3 LUZP2 LYAR LYRM1 LYST LYVE1 LZTS1 LZTS2 LZTS3 MAB21L3 MACC1 MAD1L1 MAGED2 MAGIX MALT1 MAML2 MAMLD1 MAN1C1 MAN2C1 MANBAL MAOA MAP1LC3A MAP2K1 MAP2K2 MAP3K10 MAP3K20 MAP3K5 MAP3K7CL MAP3K8 MAP4K1 MAP4K3 MAPK10 MAPK6 MAPK8 MAPK9 MAPKAP1 MAPKAPK5 MAPRE3 MARCHF8 MARCHF9 MARCO MARF1 MARVELD3 MASP1 MAST3 MATCAP1 MATCAP2 MATR3 MBD5 MBLAC1 MBNL1 MBP MBTPS1 MC1R MCAT MCCC2 MCF2L MCM3AP MCM8 MCOLN2 MCOLN3 MCPH1 MEAK7 MED16 MELK MEOX2 MET METTL21A METTL25 METTL8 MFNG MFSD11 MFSD6 MGA MGAT3 MGAT4A MIA MIA3 MIB2 MICA MICAL2 MICB MIDEAS MIER1 MIF MIGA2 MIOS MIPOL1 MIS12 MIS18BP1 MISP MKLN1 MLF1 MLH1 MLLT6 MLPH MLXIP MMD MMP15 MMP17 MMP20 MMP24 MMS22L MOCOS MOK MORN1 MORN5 MPG MPHOSPH9 MPP2 MPP7 MPZL1 MRC2 MREG MRI1 MRM1 MROH1 MROH7 MRPL33 MRPL42 MRPL44 MRPL48 MRPS22 MRPS5 MRRF MRTFB MS4A7 MS4A8 MSANTD4 MSH5 MSL3 MSLN MSN MST1R MTARC2 MTERF2 MTG2 MTHFD1 MTHFD2L MTIF2 MTMR12 MTMR2 MTOR MTPAP MTR MTRF1 MTRF1L MTRFR MTX2 MUC12 MUC17 MUC3A MUC4 MUCL1 MVD MX1 MYADM MYEF2 MYEOV MYH7B MYL11 MYL5 MYO16 MYO1F MYO3B MYO5C MYO6 MYPN MYRIP N4BP1 N4BP2L2 NAA16 NAA40 NAA50 NABP1 NACC1 NAGLU NAPA NAPG NARF NAT1 NAT9 NATD1 NBPF1 NBPF20 NBPF3 NBPF4 NCALD NCF4 NCKAP1L NCOR2 NCR3LG1 NDC80 NDE1 NDUFAF6 NEB NEIL1 NELFCD NETO2 NEURL1 NFATC2IP NFIB NFKB2 NFRKB NFYC NGEF NIBAN2 NICOL1 NIF3L1 NIN NIPA1 NIPAL2 NKTR NKX2-3 NLRC5 NLRP2 NLRP3 NLRP4 NLRP6 NMD3 NMT2 NNT NOC2L NOD1 NOL11 NOL3 NOTCH2 NOTCH4 NOXA1 NPAS2 NPEPL1 NPHP3 NPL NPM1 NPSR1 NQO2 NR2C2 NRSN2 NRTN NSMAF NSMCE2 NSMCE4A NSUN5 NSUN7 NT5C2 NT5C3A NUB1 NUBPL NUDT1 NUDT13 NUDT15 NUDT19 NUP50 NUTM2G NXPE3 NXPE4 OAF OAS1 OAS2 OAZ3 OBSCN OCLN OCRL ODR4 OFD1 OGFOD1 OGFRL1 OGT OPA1 OSBP2 OSBPL10 OSBPL1A OSCAR OSGEP OSGIN1 OSGIN2 OTUD6B OTUD7A OVOL1 OVOL2 OXR1 P2RX5 P2RY6 PABPC1L PACRGL PACS1 PAK1 PAN3 PAQR5 PAQR7 PARD3 PARG PARN PARP11 PARP14 PARP15 PARP4 PARP8 PARP9 PARVG PASK PAX8 PAXIP1 PBLD PCBP2 PCBP3 PCED1B PCID2 PCMTD1 PCMTD2 PCSK6 PDCD4 PDCD6IP PDE11A PDE3A PDE4C PDE5A PDE6A PDE8A PDGFRL PDPR PDSS1 PDZD11 PEDS1-UBE2V1 PER2 PEX2 PEX26 PFDN1 PGAM2 PGAP1 PGBD1 PHACTR4 PHAX PHETA1 PHEX PHF1 PHF11 PHF14 PHF19 PHF21A PHF7 PHIP PHKA2 PHLDB1 PHLDB2 PHOSPHO2-KLHL23 PHTF1 PHYKPL PI4K2A PIAS2 PIBF1 PID1 PIEZO1 PIGB PIGG PIGL PIGM PIGQ PIGR PIGT PIGZ PIK3CD PILRB PINK1 PINLYP PIP4K2C PIP5K1B PISD PITPNM3 PIWIL1 PJA2 PKD1 PLA2G10 PLA2G2A PLA2G4F PLAAT2 PLAAT4 PLAGL2 PLAUR PLCB4 PLCG2 PLD1 PLEKHA1 PLEKHA7 PLEKHB2 PLEKHH1 PLEKHH2 PLEKHH3 PLEKHM1 PLK1 PLOD3 PLS1 PLSCR4 PLXNB2 PLXNC1 PMFBP1 PNCK PNPLA2 PNPLA8 PODN POFUT3 POLD1 POLE POLG2 POLK POLL POLQ POLR2H POLR3E POM121 POMGNT1 POMK POP1 POP4 POP5 POU5F1B POU6F2 PPA1 PPARA PPCDC PPFIA3 PPHLN1 PPIG PPIL6 PPP1R12C PPP1R13B PPP1R14D PPP1R16A PPP1R1C PPP1R21 PPP2R5C PPP4R1 PPP4R2 PPP6R3 PPRC1 PRDM11 PRDM5 PRELID3A PREX1 PRKAG1 PRKAR2A PRKCD PRKCI PRKCQ PRKD3 PRKRA PRMT7 PROSER3 PRPF38A PRPF38B PRR4 PRR5L PRRG1 PRRT3 PRRX2 PRSS12 PSMA1 PSMA6 PSMB4 PSMC6 PSMD5 PSME3IP1 PSME4 PTAFR PTCHD4 PTER PTGER2 PTGER4 PTK2 PTK2B PTP4A1 PTP4A3 PTPDC1 PTPN18 PTPN21 PTPN23 PTPN6 PTPN7 PTPRB PTPRF PTPRH PTPRJ PTPRM PTPRN2 PTPRO PUM2 PVR PWWP2B PXK PYCR1 PYDC2 QDPR QPCTL QPRT R3HDML RAB13 RAB17 RAB2B RAB40C RABEP2 RABGAP1 RABGAP1L RABGEF1 RABGGTA RAC1 RAD17 RAD51B RAD54B RADX RALA RALGDS RANBP17 RAP1A RAP1B RAP1GAP2 RAPGEFL1 RARA RARS1 RASA1 RASA3 RASAL1 RASAL2 RBBP6 RBCK1 RBKS RBL2 RBM11 RBM26 RBM28 RBM38 RBM39 RBM41 RBMX2 RBSN RCBTB2 RCCD1 RCN3 RDH13 RDH5 RESF1 RETNLB RFTN2 RGL4 RGS3 RHBDD3 RHBDF2 RHEX RIC1 RIMBP2 RIMKLB RINT1 RIPK1 RMDN2 RNASEH1 RNF10 RNF121 RNF135 RNF146 RNF168 RNF169 RNF180 RNF185 RNF19A RNF213 RNF216 RNF220 RNF38 RNF40 RNF41 RNF43 RNF8 RNFT2 RNH1 RNMT RNPEP RPAIN RPE65 RPIA RPL10 RPL22L1 RPL34 RPL7L1 RPP30 RPP40 RPRM RPS18 RPS6KA3 RPS8 RRAS2 RRM2 RRP1 RRP7A RSAD2 RSF1 RSL1D1 RSPRY1 RSU1 RTN3 RUBCNL RWDD3 RXYLT1 S100A16 SAAL1 SAE1 SAMD12 SAMD4B SAMD9 SANBR SAP30BP SAPCD2 SAXO4 SC5D SCAMP4 SCAND3 SCAPER SCARA5 SCARB2 SCIMP SCMH1 SCML1 SDHAF4 SDR42E1 SEC16A SEC16B SEC22C SEC23A SECISBP2L SEL1L2 SELENOO SEMA3D SEMA5A SENP6 SEPHS2 SEPSECS SEPTIN10 SEPTIN11 SERF2 SERHL2 SERINC5 SERPINA5 SERPINA9 SERPINB9 SERPINF1 SETD4 SETDB1 SETMAR SFT2D2 SFXN2 SFXN3 SFXN5 SGPL1 SH2B1 SH3PXD2A SH3RF2 SHKBP1 SHQ1 SHROOM1 SHROOM3 SIDT1 SIGLEC15 SIMC1 SINHCAF SIPA1L1 SIPA1L3 SIRAL2 SIRT2 SIRT5 SKIL SLAMF7 SLC11A1 SLC12A2 SLC13A3 SLC14A2 SLC15A2 SLC16A13 SLC16A5 SLC17A4 SLC17A8 SLC20A1 SLC22A23 SLC22A5 SLC25A10 SLC25A13 SLC25A14 SLC25A19 SLC25A27 SLC25A33 SLC25A38 SLC25A39 SLC25A42 SLC25A44 SLC25A45 SLC25A53 SLC29A2 SLC29A4 SLC30A4 SLC31A2 SLC35A3 SLC35H1 SLC38A1 SLC38A10 SLC38A11 SLC38A6 SLC38A9 SLC45A4 SLC46A1 SLC51B SLC61A1 SLC66A1 SLC6A12 SLC71A1 SLC7A6 SLC8A2 SLCO1B3 SLFN11 SLFN12 SLX4IP SMAD2 SMAD3 SMAD6 SMARCA4 SMC3 SMC5 SMG8 SMG9 SMIM14 SMIM2 SMIM3 SMIM43 SMOX SMPDL3A SMUG1 SMYD3 SMYD4 SNCA SNCAIP SNRNP35 SNRPA1 SNRPC SNRPD1 SNRPF SNX19 SNX27 SOAT2 SOCS6 SORBS1 SORBS3 SORL1 SOX12 SP1 SP100 SP140L SPACA3 SPAG1 SPAG4 SPATA13 SPATA20 SPATC1 SPATS2 SPC24 SPCS3 SPDL1 SPECC1 SPG7 SPHK2 SPIN1 SPINK1 SPINT1 SPIRE2 SPNS3 SPON1 SPON2 SPOP SPPL2B SPRYD7 SPTAN1 SPTB SQOR SRC SRP19 SRPX2 SRR SRRM2 SSBP3 SSBP4 SSUH2 SSX2IP ST3GAL2 ST6GAL1 ST6GALNAC1 ST6GALNAC6 ST7 ST7L ST8SIA6 STAB2 STAC3 STAU1 STAU2 STEAP1B STEAP2 STIL STIM2 STK17A STK31 STK32A STK38 STN1 STPG2 STRA6 STRBP STRN STT3A STUM STX12 STXBP1 STXBP2 STXBP3 STYK1 SUGCT SUGT1 SULT1C2 SULT1E1 SULT2B1 SUOX SUPV3L1 SURF6 SUV39H2 SVIP SYBU SYCE2 SYMPK SYNGAP1 SYNJ2 SYNPR SYT1 SYT15 SYTL1 SYTL4 SYTL5 SZT2 TAB3 TAC4 TACC2 TACC3 TAF15 TAF1A TAF1B TANGO2 TARBP1 TARS1 TASP1 TBC1D14 TBC1D20 TBC1D22A TBC1D5 TBC1D8 TBCCD1 TBK1 TBL1XR1 TBL2 TBP TBX10 TCEA2 TCEAL2 TCEANC TCHP TDP1 TDRD3 TENT2 TERT TESPA1 TET2 TEX261 TFR2 TGFBR2 TGOLN2 THADA THAP3 THAP9 THBS2 THEM5 THOC2 THOC5 THSD4 THUMPD1 THUMPD3 TIA1 TIE1 TIMMDC1 TINAG TIPARP TJAP1 TJP2 TK1 TKFC TLCD3A TLDC2 TLR10 TLR2 TM2D1 TM2D3 TM4SF20 TMC5 TMED1 TMED8 TMEM132A TMEM132D TMEM156 TMEM165 TMEM168 TMEM176B TMEM181 TMEM220 TMEM222 TMEM248 TMEM260 TMEM267 TMEM39A TMEM43 TMEM45B TMEM62 TMEM70 TMEM79 TMEM91 TMOD1 TMPO TMPRSS3 TMPRSS5 TNFRSF10A TNIK TNPO3 TOGARAM1 TOM1 TOM1L1 TOP3A TOPBP1 TOR1AIP2 TP53BP2 TPCN1 TPD52L1 TPD52L2 TPPP TPRKB TRABD2A TRAF1 TRAF2 TRAF3 TRAF5 TRAPPC2 TRHDE TRIM26 TRIM29 TRIM3 TRIM38 TRIM4 TRIM40 TRIM52 TRIM65 TRIO TRIP10 TRIP6 TRMT1 TRMT10B TRMT9B TRPA1 TRPM2 TRPM6 TSEN2 TSEN54 TSNAX TSPAN14 TSPEAR TTC17 TTC28 TTC3 TTC38 TTC39A TTLL4 TUBB TUBB6 TUBE1 TUBGCP6 TUT1 TUT4 TXNDC15 TXNDC16 TXNRD3 TYK2 UBA1 UBAP1 UBE2D4 UBE2M UBE2V2 UBE3C UBE4B UBR2 UBR3 UBXN10 UBXN6 UCK2 UFD1 UFL1 UGGT2 UGT2B7 UIMC1 ULBP1 ULK1 ULK4 UMAD1 UNC13D UNC45B UNC5D UNC93A UPF3A UPP2 UQCRH USE1 USP19 USP21 USP3 USP30 USP32 USP33 USP36 USP43 USP9Y UTP14A UTY VAC14 VAPA VDAC2 VEGFB VHL VILL VIT VPS13A VPS13B VPS13C VPS13D VPS28 VPS35L VPS36 VPS50 VPS54 VPS72 VRK1 VWA2 WAC WARS2 WASL WBP1 WDFY2 WDFY3 WDFY4 WDR1 WDR13 WDR19 WDR25 WDR27 WDR37 WDR4 WDR44 WDR59 WDR62 WDR7 WDR72 WDR74 WDR76 WDR81 WDR82 WDR89 WDR90 WNK4 WNT2B WNT9A WSB1 WTAP WWC1 WWC3 WWP1 WWP2 XKR8 XKR9 XPNPEP1 XPNPEP3 XPO1 XPO7 XRCC4 XRRA1 XYLT1 YEATS4 YIF1B YIPF1 YJEFN3 YJU2B YLPM1 YTHDC2 YTHDF2 ZBED5 ZBED8 ZBP1 ZBTB1 ZBTB25 ZBTB35 ZBTB38 ZC2HC1C ZC3H12A ZC3H12B ZC3H7A ZC3H7B ZC3H8 ZC3HAV1L ZCCHC10 ZCCHC7 ZCCHC9 ZDHHC16 ZDHHC18 ZFAND6 ZFHX3 ZFP28 ZFP62 ZFP90 ZFX ZFYVE26 ZFYVE27 ZFYVE28 ZFYVE9 ZG16 ZGRF1 ZKSCAN3 ZMIZ2 ZMPSTE24 ZMYM1 ZMYM4 ZMYND8 ZNF10 ZNF133 ZNF155 ZNF165 ZNF169 ZNF195 ZNF2 ZNF211 ZNF232 ZNF250 ZNF251 ZNF266 ZNF268 ZNF285 ZNF286A ZNF292 ZNF3 ZNF317 ZNF320 ZNF324B ZNF329 ZNF337 ZNF33A ZNF33B ZNF341 ZNF362 ZNF37A ZNF383 ZNF385B ZNF395 ZNF407 ZNF410 ZNF415 ZNF429 ZNF43 ZNF432 ZNF440 ZNF444 ZNF445 ZNF45 ZNF461 ZNF468 ZNF470 ZNF506 ZNF507 ZNF517 ZNF518A ZNF529 ZNF532 ZNF544 ZNF548 ZNF557 ZNF558 ZNF562 ZNF564 ZNF587 ZNF589 ZNF592 ZNF608 ZNF611 ZNF613 ZNF614 ZNF616 ZNF623 ZNF638 ZNF639 ZNF655 ZNF677 ZNF684 ZNF692 ZNF7 ZNF700 ZNF701 ZNF707 ZNF713 ZNF718 ZNF721 ZNF736 ZNF749 ZNF75A ZNF761 ZNF765 ZNF773 ZNF775 ZNF780A ZNF783 ZNF785 ZNF786 ZNF789 ZNF792 ZNF793 ZNF814 ZNF83 ZNF839 ZNF841 ZNF852 ZNF862 ZNF91 ZNHIT1 ZNRF3 ZRSR2 ZSCAN2 ZSCAN21 ZSCAN22 ZSCAN25 ZSCAN30 ZSCAN31 ZSWIM4 ZWINT ZXDC

Column: pone.0180659.s002.xlsx-stringent-refID
Caption: matched normal colon [66] for TE-initiated transcripts and the full results are shown in **S2 Table**  Master list of TE-initiated chimeric transcripts.(XLSX)  Click here for additional data file
Genes (593): ABCB7 ABCC3 ACAP1 ACAT1 ACER3 ACOT2 ACSL5 ACTL8 ACTR3C ADA2 ADAMTS15 ADAMTSL5 ADAT1 ADGRG1 ADGRG5 AFG2A AK5 AKAP9 AKR7A2 ALDH5A1 ALG10 ALG10B ANAPC16 ANK2 ANKFY1 ANKMY1 ANKRD30B ANO6 ANXA11 ANXA2 AP3M2 APOC1 APOL2 APOO ARHGAP27 ARHGEF10L ARHGEF5 ARID3A ARL14EPL ATAD1 ATF7IP2 ATXN3 AURKA B3GALT5 BAZ2B BBS1 BCAR3 BRINP1 BSG BTBD7 BTN2A1 C10orf95 C1orf21 C1orf50 C2 C4BPA CAB39 CACNB2 CACYBP CAPN1 CAPN10 CAPRIN2 CAPS CARD14 CATSPER2 CBLL1 CBS CCDC125 CCDC18 CCDC88B CCDC91 CCR5 CD27 CD81 CDADC1 CDC25B CDC42BPG CDK12 CDK18 CDK5RAP3 CEACAM19 CEACAM21 CELA3B CEMIP CFTR CHEK1 CHID1 CHMP7 CHRAC1 CIDEC CIRBP CLDN10 CLDN4 CLEC2L CLK3 CLTC CMTR1 CNNM3 COA1 COL15A1 COL16A1 COMMD10 COMMD5 COX6C CRACD CRADD CSAD CSPP1 CTSO CTTNBP2 CYB5R5 CYP20A1 CYP2C18 CYRIB DAG1 DCN DCTN6 DECR2 DEF6 DHRS2 DHX36 DMAP1 DNAH1 DNAJB6 DNAJC15 DNAJC5 DNASE1 DOP1A DPM3 DRC10 DSCAML1 DTNB DTNBP1 DUSP12 DYNLL1 DYSF EAF1 EFHC2 EHD4 ELN ELOVL7 EPCAM EPDR1 EPHX1 ERCC6L2 ERVMER34-1 ESPL1 ESRP1 ETFBKMT EVA1A EXD2 EXD3 EXOC3L4 FAHD2A FAM107B FAM110D FAM111B FAM114A2 FAM120C FAM133B FAM177B FAM91A1 FBXL19 FDFT1 FER1L6 FGGY FLT4 FLVCR2 FMNL1 FNDC3A FNDC3B FOCAD FPR3 FRRS1 FSIP1 FUT2 FXYD3 FZR1 GABRA4 GAL3ST2 GALNT8 GATAD1 GATD1 GATM GBA3 GBP5 GHDC GIPC1 GIT2 GK GLRA2 GLYATL1 GOLGA4 GPR132 GPR55 GPRIN2 GRAMD1A GRIN3A GSDMD HAPSTR1 HEYL HIBADH HIGD1A HKDC1 HLA-F HM13 HRH1 HSD17B1 HSPA4 IDUA IFIT5 IFT140 IGSF5 IL11RA IL17RC IL1B IL1R2 IL31RA IL33 IL4R ILF3 INPP4B INTU IPCEF1 IQUB IRAG1 ISLR ITGA6 ITGA9 ITGB7 JAM2 KATNB1 KCNIP4 KCNK6 KCNMB2 KIAA0513 KIAA1671 KNL1 L3MBTL3 LAMA1 LAMA2 LHFPL3 LILRB1 LINS1 LIPC LNPEP LOXL2 LPCAT2 LRRC56 LRRC57 LRRC8E LRRFIP1 LSM3 LTB4R LUC7L3 LUZP2 LYST MAGED2 MALT1 MAN1C1 MANBAL MAOA MAP1LC3A MAP3K20 MAP3K7CL MAPK10 MAPKAPK5 MARCHF9 MARVELD3 MAST3 MBD5 MCOLN2 MCPH1 MEOX2 METTL21A MIA3 MIB2 MICA MICAL2 MIS12 MKLN1 MLPH MMD MMP17 MMP20 MOCOS MOK MORN5 MPP2 MPP7 MROH1 MRPL44 MRPS22 MSH5 MSLN MTARC2 MTRF1L MTRFR MUC17 MUC3A MUC4 MUCL1 MYEF2 MYRIP N4BP1 NAA16 NAA40 NATD1 NBPF1 NBPF20 NBPF3 NCKAP1L NDUFAF6 NEIL1 NFATC2IP NFYC NGEF NOL11 NOTCH2 NPAS2 NRSN2 NRTN NUB1 NUBPL NUDT1 NUDT13 NUDT19 OAS1 OBSCN OCLN OCRL OGFOD1 OGT OSBP2 OTUD6B OTUD7A OXR1 PACS1 PAQR5 PARD3 PARP14 PAXIP1 PCED1B PDCD6IP PDE11A PDE8A PEX2 PEX26 PFDN1 PHOSPHO2-KLHL23 PIAS2 PIGQ PIGR PIGT PILRB PINLYP PIP5K1B PJA2 PLAAT2 PLAAT4 PLCB4 PLEKHA1 PMFBP1 PNPLA2 PNPLA8 POP1 POU5F1B PPHLN1 PPIG PPIL6 PPP1R21 PPP4R2 PRDM5 PROSER3 PRR5L PSMC6 PSME4 PTAFR PTCHD4 PTPRB PTPRF PVR PYCR1 R3HDML RAB17 RAB40C RABGEF1 RADX RALA RAP1A RAP1B RAP1GAP2 RAPGEFL1 RARA RASA3 RASAL2 RAVER2 RBCK1 RCBTB2 RCCD1 RDH13 RDH5 RESF1 RIMKLB RNFT2 RNMT RPIA RPL7L1 RPP30 RPRM RPS8 RRM2 RRP7A RTN3 RUBCNL RWDD3 SAMD12 SANBR SAPCD2 SC5D SCAND3 SCAPER SCARA5 SCIMP SCMH1 SEPSECS SEPTIN11 SERPINA9 SETMAR SFI1 SH3PXD2A SHQ1 SIGLEC15 SIMC1 SINHCAF SIPA1L1 SIRT5 SLC13A3 SLC14A2 SLC16A5 SLC17A8 SLC20A1 SLC25A33 SLC25A45 SLC35A3 SLC38A11 SLC51B SLC71A1 SMIM14 SMIM3 SMPDL3A SMUG1 SNCA SNRNP35 SNX27 SOAT2 SORBS3 SPCS3 SPG7 SPINT1 SPON1 SPOP ST6GAL1 ST7L ST8SIA6 STAU2 STIM2 STK32A STK38 STX12 STXBP1 SUGCT SUGT1 SULT1E1 SULT2B1 SUV39H2 SVIP SYNPR SYT15 SZT2 TAF1B TANGO2 TBC1D20 TBC1D22A TBK1 TBX10 TET2 TEX261 TGOLN2 THEM5 THOC5 THSD4 TIPARP TLCD3A TM4SF20 TMEM220 TMEM45B TOR1AIP2 TRABD2A TRAF5 TRHDE TRIM4 TRIM40 TRIM52 TRPM2 TRPM6 TSNAX TSPAN14 TSPEAR TTC28 TTC3 TTC39A TUBB6 UBE2V2 UBE4B UFL1 UGT2B7 ULBP1 ULK1 UNC5D UNC93A USP19 USP30 USP43 VAPA VILL VPS13B VPS13D WBP1 WDFY4 WDR13 WDR19 WDR4 WDR44 WDR76 WDR82 WDR89 WNT2B WTAP WWP1 XRCC3 XRCC4 XRRA1 YIPF1 YJU2B ZBED5 ZBED8 ZBP1 ZC3H12B ZC3H7B ZC3H8 ZC3HAV1L ZCCHC10 ZDHHC18 ZFYVE9 ZG16 ZMPSTE24 ZNF10 ZNF165 ZNF169 ZNF232 ZNF286A ZNF317 ZNF320 ZNF337 ZNF33A ZNF33B ZNF341 ZNF43 ZNF506 ZNF544 ZNF548 ZNF557 ZNF558 ZNF584 ZNF592 ZNF614 ZNF638 ZNF639 ZNF677 ZNF700 ZNF707 ZNF749 ZNF765 ZNF773 ZNF780A ZNF789 ZNF814 ZNF91 ZRSR2 ZSCAN25 ZSWIM4 ZWINT

Column: pone.0180659.s003.xlsx-relaxed-Unnamed_3
Caption: transcripts statistically more recurrent (enriched) in the cancer or normal samples are listed in **S3**  Cancer enriched chimeric transcripts.(XLSX)  Click here for additional data file
Genes (22): ACTR3C ANXA2 C1orf21 COL16A1 CYRIB DHRS2 DNAJC15 DUSP12 FIGNL1 IL1R2 IL33 INPP4B ISLR MRRF MSLN NBPF1 PNPLA8 PRR5L RAP1GAP2 RRM2 TTC39A ZC3HAV1L

Column: pone.0180659.s004.xlsx-relaxed-Unnamed_3
Caption: more recurrent (enriched) in the cancer or normal samples are listed in S3 and **S4**  Normal enriched transcripts.(XLSX)  Click here for additional data file
Genes (41): ACOT2 APOL1 CD53 CHMP7 COL15A1 CPNE5 CRACD CTSO CYP2C18 DCTPP1 DYSF FAM177B FSIP1 FXYD3 GIPC1 HM13 HRH1 IL4R IRAG1 LAMA1 LNPEP MAPK10 MORN5 MRPL44 PAQR5 PAXIP1 PIGT PPP1R21 PTPRF RAP1A SCAPER SCARA5 SERPINA9 SMIM14 SMPDL3A SPON1 SPOP TBX10 TRIM40 TRPM6 VILL

Column: pone.0180659.s004.xlsx-stringent-refID
Caption: more recurrent (enriched) in the cancer or normal samples are listed in S3 and **S4**  Normal enriched transcripts.(XLSX)  Click here for additional data file
Genes (14): ACOT2 COL15A1 FSIP1 IL4R LAMA1 LNPEP MORN5 PAXIP1 PJA2 PTPRF RAP1A SERPINA9 TBX10 VILL
